Paper: PMC8081046
Source: Rummagene, which extracts columns of genes from supplementary tables. Genes are given as human symbols even where the study used another organism, and not in the table's order.

Column: v1.xml-Table_1-Gene
Genes (5): GALNT10, MAN2A1, B3GAT1, TMTC1, FUT9

Column: v1.xml-Table_2-Pathway
Genes (5): CACNA1I, GRIN2A, CSMD1, C4B, CACNA1D

Column: v1.xml-Table_2-Gene
Genes (7): GRIA1, GRIN2A, C4A, CSMD1, DRD2, CACNA1C, C4B
